Source: Rummagene, which extracts columns of genes from supplementary tables. Genes are given as human symbols even where the study used another organism, and not in the table's order.

Genes (6): IRF6, NAT2, NECTIN1, BCL3, GRHL3, SDC2
Column: CCD-12-138.nxml--Gene
Caption: (SNP) genotyping of the polymorphisms. The characteristics of the selected polymorphisms are represented in **Table 1**  Characteristics of nucleotide variants selected for the studyGRHL3IRF6NAT2SDC2BCL3PVRL1

Paper: PMC8237814
